Paper: PMC2698874
Source: Rummagene, which extracts columns of genes from supplementary tables. Genes are given as human symbols even where the study used another organism, and not in the table's order.

Column: 1471-2164-10-228.nxml--Entrez_Gene_Symbol
Caption: complement includes furin (FURIN), proprotein convertase subtilisin/kexin type 1 (PCSK1), proprotein convertase subtilisin/kexin type **2**  Inventory of the cattle prohormone convertases across multiple repositoriesFURINPCSK1PCSK2PCSK4PCSK5PCSK6PCSK7SCG5MBTPS1
Genes (9): PCSK2 SCG5 PCSK5 FURIN PCSK6 PCSK4 MBTPS1 PCSK7 PCSK1
